Paper: PMC7964101
Source: Rummagene, which extracts columns of genes from supplementary tables. Genes are given as human symbols even where the study used another organism, and not in the table's order.

Column: JO2021-8859554.nxml--TLR
Caption: networks. Similarly, we explored the enriched mRNA targets from LinkedOmics database (results presented in **Table 6**)  The miRNA target networks of CXC chemokines in OC (LinkedOmics)CXCL1CACCAGC, MIR-138CXCL3CCCAGAG, MIR-326CXCL8CXCL9ACAGGGT, MIR-10A, MIR-10BCXCL10GTCTTCC, MIR-7CXCL11CXCL12ACATATC, MIR-190CXCL13CGCTGCT, MIR-503CXCL14AATGTGA, MIR-23A, MIR-23BCXCL16CAGCCTC, MIR-485-5PCXCL17TGGTGCT, MIR-29A, MIR-29B, MIR-29C
Genes (8): CXCL1 CXCL10 CXCL11 CXCL12 CXCL13 CXCL14 CXCL3 CXCL8

Column: JO2021-8859554.nxml--IRFs; JO2021-8859554.nxml--CXC_chemokines
Genes (11): CXCL1 CXCL10 CXCL11 CXCL12 CXCL13 CXCL14 CXCL16 CXCL17 CXCL3 CXCL8 CXCL9
